Paper: PMC5303736
Source: Rummagene, which extracts columns of genes from supplementary tables. Genes are given as human symbols even where the study used another organism, and not in the table's order.

Column: Table_1.XLSX-Sheet1-Table_S1-1_Differentially_methylated_genes_in_recurrent_CRCs_compared_to_non-recurrent
Caption: hypermethylated and hypomethylated genes have an absolute recurrent/non-recurrent methylation difference of ≥20% (Supplementary Table **S1-1**)  Click here for additional data file
Genes (96): AGPAT4, ALOX5, AMIGO3, ARHGEF10, ATF7IP, C9orf50, CAMTA2, CBFA2T3, CCDC154, CCDC57, CCNDBP1, CCNE1, CHL1, CHST8, COL6A3, COMMD5, CPLX2, CSPG5, CUX1, CYP4V2, DDX43, DGKQ, DRC1, DUOX1, EGFL7, EPM2AIP1, FAM167B, GNAO1, ITGA2B, ITGAM, KANK4, KRTAP5-7, LRRIQ4, MAEA, MAN2B1, MB21D2, MDFI, MINDY4, MLH1, MST1R, MXI1, MYEOV, NARF, NFIA, NHSL3, NPPC, NSUN2, PATJ, PCSK6, PIGB, PLA1A, PLPP4, PLPPR3, PMEPA1, PON3, PPP1R14A, PPP2R2C, PROM1, PTGER3, PTPRK, RAB11FIP5, RAI1, SH3BP5, SHISA3, SKA2, SLC2A9, SLC44A4, SLC9D1, SMAD3, SMOC2, SMTN, SNTG1, SOCS3, SPPL2B, SRRM3, STRN, SULF1, TGFB3, TLR2, TNIK, TNS4, TNXB, UPK3B, WHR1, WNT1, WTIP, XRCC2, ZFAT, ZFP57, ZMIZ1, ZMYND11, ZNF304, ZNF334, ZNF347, ZNF470, ZNF529

Column: Table_1.XLSX-Sheet2-Table_S1-2_Differentially_methylated_genes_in_HT29_cells_treated_with_5-FU_versus_untreated_control
Caption: hypermethylated and hypomethylated genes have an absolute recurrent/non-recurrent methylation difference of ≥20% (Supplementary Table **S1-1**)  Click here for additional data file
Genes (7): ABCC11, GPR37, GRAMD1B, IL20RB, RDH12, SOX21, STK38L

Column: Table_1.XLSX-Sheet3-Table_S1-3_Differentially_methylated_genes_in_HT29_cells_treated_with_5-azadC_versus_untreated_control
Caption: hypermethylated and hypomethylated genes have an absolute recurrent/non-recurrent methylation difference of ≥20% (Supplementary Table **S1-1**)  Click here for additional data file
Genes (439): ACADL, ACKR1, ACSL6, ADAM32, ADAM7, ADAMTS1, ADAMTS18, ADCY9, ADGB, AFF1, AGTPBP1, AKAP6, AKIRIN2, AKT3, ALDH8A1, ANGPT2, ANKEF1, ANKFN1, ANKMY2, ANO2, ANO6, ANTXR2, ARHGAP28, ARHGEF12, ARHGEF3, ARID1B, ARID5B, ARPP21, ASCC3, ATCAY, ATG7, ATP11B, ATP5F1C, ATP5MC3, ATP6V1A, ATXN2L, ATXN7, ATXN7L3B, AVP, BCL11A, BET1, BHLHE22, BORCS5, C2CD5, C4orf51, CABLES1, CACNA2D1, CACUL1, CADM1, CADM2, CALB1, CALCR, CARMIL1, CAST, CATSPERB, CAV2, CCDC83, CCKAR, CCNG2, CCNH, CCR4, CD300E, CD63, CDC50B, CENPF, CFAP20DC, CFAP251, CFAP70, CHL1, CHN2, CHRNB3, CNKSR3, CNOT10, CNOT2, CNOT7, COA5, COG5, COIL, COL21A1, COMMD10, CREM, CRYBG3, CTC1, CTNNA1, CUL3, CYTH1, CYTH3, DAAM1, DAAM2, DAB1, DCC, DCP1B, DDHD1, DDX4, DDX60L, DENND1A, DERL2, DGKI, DHX15, DHX33, DLG1, DLGAP2, DMBX1, DNAJC2, DORIP1, DPF3, DPH6, DPP10, DRAM2, DYNLRB2, EBF1, EBF3, EIF5B, EIPR1, ELAC2, ENTREP2, EOMES, EP300, ERICH1, ERMP1, ERRFI1, ESCO1, ESCO2, ESR1, ESRRG, ETS1, EXOC4, FAM120AOS, FCF1, FERMT1, FEZF2, FHIT, FILIP1, FN1, FOXG1, FOXP1, FSHR, FXR1, FXYD6-FXYD2, G2E3, GCNT2, GET1, GIT2, GJC1, GLIS3, GLT8D1, GLYATL3, GNL1, GNPNAT1, GOLGA4, GPAT2, GPAT4, GPC6, GPHN, GPR37, GPR45, GPR65, GTF2A1, GZMA, HENMT1, HHAT, HIVEP1, HIVEP2, HLA-DQA2, HLCS, HNF4G, HNMT, HOOK3, HOXD1, HPGD, HRH1, HSDL1, HSP90AB1, HTR1B, IFNAR2, IGF2BP1, IL5RA, INPP4A, INPP5F, INSR, INSYN2B, IP6K2, ITPR1, IWS1, JHY, KANSL1, KATNAL2, KCND3, KCNH5, KCNJ1, KCNJ16, KCNU1, KCTD3, KIAA2013, KIRREL1, KLF17, KPNA1, KRTAP24-1, KRTAP27-1, LDLRAD3, LHFPL2, LMAN1, LMOD3, LPA, LPAR1, LPAR6, LPGAT1, LPL, LRCH3, LRIG3, LRRTM2, LTBP1, MAEL, MAML3, MAP2K4, MAPK4, MAPK8, MARCHF5, MARK1, MATN2, MBOAT2, MCC, MEX3C, MIA2, MIGA1, MIS18A, MKLN1, MRAP, MRPS17, MRRF, MSRA, MYOF, NAAA, NACA2, NBEA, NCKAP1, NCMAP, NECAP1, NEK2, NEK5, NELL1, NFATC1, NFIA, NFKBIL1, NNT, NPAS3, NPY1R, NR2F1, NR3C1, NRG1, NRXN1, NRXN3, NSD3, NUBP1, NUDT6, NUPR2, OLIG3, OPCML, OPN5, OR2T10, OR4E2, OR4F29, OR52D1, OR6S1, OR8B8, OSBPL10, PAIP2B, PAK2, PAPOLA, PASK, PBX1, PCDHB2, PCDHGA4, PCNX4, PCSK5, PCSK9, PDE3A, PDGFRA, PIP4P2, PKIA, PLAG1, PLCH1, PLEKHG1, PMS1, PNO1, POLH, POU2F1, PRDM9, PRICKLE2, PRKD1, PRPF18, PRPF39, PRPF40A, PRRC2C, PSD3, PTCHD4, PTF1A, PTGER2, PTGS2, PTPN12, PTPN4, PTPRF, PTPRG, PTPRJ, PYHIN1, QRICH1, QTMAN, R3HCC1L, RAB28, RBFOX1, RBPMS, RERE, RFPL4B, RGS12, RIMOC1, RNF2, ROBO1, RPA3, RPS13, RSL24D1, RUFY3, RUNX1T1, S100Z, SAMTOR, SCAF8, SCARF2, SCHIP1, SCN1A, SCYL3, SEPTIN10, SETD7, SFSWAP, SGMS1, SGO2, SH3PXD2A, SHOX2, SIKE1, SIL1, SKIDA1, SLC16A4, SLC1A3, SLC25A36, SLC25A37, SLC25A4, SLC30A7, SLC38A2, SLC39A10, SLC7A7, SLC8A1, SMAD6, SMC1B, SMIM21, SORL1, SOS1, SOX11, SOX14, SOX21, SPECC1, SPINK13, SPRY2, SPTBN1, SRGAP3, SRP54, SRSF1, SRSF4, SSBP2, SSTR1, STAC, STIL, STIM1, STK38L, STX8, SUPT7L, SYT13, SYT16, SZRD1, TACC2, TAFA4, TANC2, TBC1D5, TBC1D8, TBCEL, TBR1, TCERG1L, TCF24, TEX14, TFF3, TGFB2, TIMM9, TINAG, TM4SF1, TMC7, TNFAIP8, TP63, TRIM39, TRIM59, TRIO, TRPM8, TSC22D2, TSEN15, TSPAN5, TSPAN8, TSPEAR, TSPYL5, TTC14, TTI2, UBE2E3, UBE2G1, UBE3D, UBR5, UBXN4, USO1, USP6NL, UTRN, UVRAG, VGLL4, WDFY3, WDR11, WDR20, WDR33, WDR70, WWP1, XKR6, XPR1, YLPM1, YOD1, YTHDC1, ZBTB20, ZBTB38, ZFPM2, ZNF14, ZNF236, ZNF266, ZNF326, ZNF521, ZNF594, ZNF652, ZNF684, ZNF713

Column: Table_1.XLSX-Sheet4-Table_S1-4_Differentially_methylated_genes_in_HT29_cells_treated_with_5-FU_and_5-azadC_versus_untreated_control
Caption: hypermethylated and hypomethylated genes have an absolute recurrent/non-recurrent methylation difference of ≥20% (Supplementary Table **S1-1**)  Click here for additional data file
Genes (146): AGTPBP1, ALG10B, ALKBH5, AP3M2, ARHGEF10, ARHGEF7, ARPP21, ARRDC3, ASCC3, ATP11B, ATP5F1A, BBS5, C8orf48, C9orf85, CCDC138, CDH9, CDK6, CENPF, CEPT1, CHRNA6, CLEC10A, CNTN1, CREB5, CSMD3, CSNK1A1L, CYTH1, DLGAP2, DNAH14, DOCK5, DROSHA, EDIL3, EGFR, EIF4E3, EOMES, EPB41L2, EPHB3, EPM2AIP1, ERAP1, ERRFI1, EXOSC8, F2RL2, FBXO16, FER, FEZF2, FHIT, FILIP1, FTCDNL1, FUT8, GABRA1, GLUL, GNPNAT1, GRM3, HAO2, HERC2, HOXA13, HPCAL4, HTR1E, JCAD, KCNU1, KIF2B, KRTAP24-1, LDLRAD2, LEPROTL1, LHFPL7, LMO3, LPAR1, LRMDA, LRRC7, MAGI1, MARCHF5, MBTD1, MEIS1, MLEC, MLLT10, NEB, NEK5, NME5, NRG1, NRXN3, NUDT7, OR2G6, OSGEPL1, OXTR, PALLD, PARD3B, PATJ, PCBP3, PCDHB1, PCNX4, PDE10A, PHF21A, PI15, PLAG1, PMS1, PRDM2, PRDM8, PRKG1, PROP1, PTPN9, PYHIN1, RAB22A, RAD54L2, RASGEF1B, RBFOX1, REG3A, RFESD, RGS12, RGS6, RHEB, RRM2B, SALL3, SBSPON, SCYL3, SDC2, SEC61A1, SH3RF1, SLC16A4, SLC17A2, SLC30A4, SLC35A3, SLC35D1, SMAD6, SMYD2, SOX9, SRP54, STAG1, STAR, STAU1, SYNJ1, SYNJ2BP, TANC2, TAPBP, TCIM, TENM2, TIPARP, TMEM215, TMEM41B, TRIO, TSBP1, TTC3, UGGT1, UTP11, VPS37A, XIRP2, YTHDC1, ZDHHC21

Column: Table_1.XLSX-Sheet5-Table_S1-5_Differentially_methylated_genes_in_SW48_cells_treated_with_5-FU_versus_untreated_control
Caption: hypermethylated and hypomethylated genes have an absolute recurrent/non-recurrent methylation difference of ≥20% (Supplementary Table **S1-1**)  Click here for additional data file
Genes (320): A1CF, ABLIM1, ACTR3, ADAP2, ADRA1A, AGGF1, AK9, ALDH3A2, ALK, ALOXE3, ANKH, ANKRD11, AOPEP, AP4E1, ARHGAP11B, ARID5B, ASTL, ATP13A5, ATP6V1C1, ATRNL1, BCAT2, BCCIP, BCL11A, BIRC3, BRD2, BTN2A2, C11orf87, C4orf33, CACNA1A, CACUL1, CALCRL, CBLN4, CCT6B, CD1D, CD28, CD36, CDH11, CDH6, CDHR5, CDK10, CDK6, CENPB, CERS5, CFAP126, CHL1, CHMP1B, CHPF, CHRAC1, CLOCK, CLP1, CMPK2, CNOT12, CNTN4, CNTNAP5, COBL, COL25A1, COL4A2, COL6A3, CRYZL1, CSK, CTNNA1, CTNNA2, CUX2, CYP4F11, CYYR1, DAZL, DBF4, DBX2, DCAF8, DDIAS, DDX6, DEFB115, DEFB121, DERA, DHX40, DLG2, DLG5, DMXL1, DOCK4, DOCK7, DPP10, DPP6, DTL, DYNC1I1, DYRK3, EBF3, EFCAB11, EFCAB5, EHBP1, EHF, EIF3A, ERCC4, F11, FAM135B, FAR2, FBXL7, FBXO21, FBXO25, FGF10, FHIP2A, FLI1, FMNL2, FOXN2, FRK, FSHR, GABRG3, GALC, GBP3, GCM2, GNAO1, GNE, GNL1, GOT2, GPC6, GPR15, GREM2, GRIA1, GRIA4, GRIN2A, H2AX, HECTD1, HFE, HIPK1, HK2, HMGXB3, HOXD8, HSPA4L, HTN1, HTR7, ID2, IFIT1, ILF2, INO80D, INPPL1, INSYN2B, IRF8, KAT6B, KCNH1, KCNMA1, KIAA0319, KIF26A, KLF5, KMT5B, KNL1, KRTAP24-1, LDLRAD4, LHCGR, LIN54, LMO7, LRIG3, LRPPRC, LSG1, LYRM1, MAEA, MAF, MAGEL2, MAP4, MAP6, MDN1, ME2, MED30, MEF2C, MESD, MICAL3, MNAT1, MRPL35, MRPL46, MRPS18B, MTMR6, MUC4, NAALAD2, NCKAP1, NFRKB, NR2C2, NRBF2, NRCAM, NTN1, NUP43, OPRM1, OR4D10, OR4D2, OR52J3, OR8B12, ORC4, OVOL2, PAK1, PCSK2, PDE4B, PDGFD, PDGFRB, PDZRN3, PIGN, PIGV, PIK3R4, PIP, PLAG1, PM20D1, PMP2, PMS1, PNRC1, POP4, PPOX, PRDM1, PRKG1, PRRC2A, PSMB1, PSMD7, PTPN3, PTPRN2, PTPRO, PTPRQ, PXDNL, RAB12, RAB38, RAB5B, RAD54L2, RASSF8, RB1, RBIS, RERE, RFPL4B, RGS12, RGS7, RHEB, RIC1, RIMS1, RNF145, ROPN1B, RPL6, RPS18, RPS6KA2, RSL24D1, RTN1, RTP5, RYR3, SCFD2, SCRN1, SEMA5A, SEPTIN9, SFRP2, SGO2, SH3RF3, SHISA9, SHLD1, SLC25A38, SLC26A7, SLC44A4, SLC8A1, SLCO5A1, SLITRK3, SNX9, SP5, SPATS1, SPON1, SPTA1, SRP72, SRPK2, SRSF1, SSR2, ST8SIA3, STAC, SUPT6H, SYNC, SYNGAP1, TAFA2, TANC1, TCERG1L, TENM2, TFPI2, TLL1, TM4SF18, TMED7-TICAM2, TMEM132D, TMEM18, TMEM242, TMEM243, TOP6BL, TRA2B, TRIM69, TRIO, TRPC6, TSBP1, TSLP, TXNIP, U2AF1, UBA6, UBE2L3, UBE3A, UBR3, ULBP1, UNC13C, UNC5D, URB2, USP12, USP25, USP7, UTP11, VAT1L, VPS52, WASF3, WDR47, WWP1, XPNPEP1, YOD1, ZBTB10, ZBTB44, ZC3H4, ZIK1, ZMAT4, ZNF189, ZNF208, ZNF250, ZNF260, ZNF347, ZNF445, ZNF512, ZNF521, ZNF568, ZNF589, ZNF709

Column: Table_1.XLSX-Sheet6-Table_S1-6_Differentially_methylated_genes_in_SW48_cells_treated_with_5-azadC_versus_untreated_control
Caption: hypermethylated and hypomethylated genes have an absolute recurrent/non-recurrent methylation difference of ≥20% (Supplementary Table **S1-1**)  Click here for additional data file
Genes (521): ABCA12, ABCC1, ABCE1, ABLIM1, ABLIM2, ACTBL2, ACTN2, ADAMTS20, ADGB, ADGRF1, ADPRHL1, ADRB1, AGBL2, AHI1, AK9, AKAP7, AKT3, ALB, ANAPC4, ANKRD11, ANKS1B, ANTXR1, ANXA7, AP4E1, APAF1, APBB2, APPL2, AQR, ARHGEF10, ARL6IP5, ARMH4, ARRDC4, ARSG, ASAP1, ASAP2, ASB8, ASGR2, ATAD1, ATF3, ATG10, ATM, ATP11B, ATP5MC3, ATP6V0A1, ATP8A1, ATP8B4, ATXN7L3B, B4GALNT2, BATF3, BCAS2, BCL11A, BCL9, BMP3, BPIFB4, BSPRY, BTBD18, BTBD3, C15orf61, C1D, C1orf53, CABS1, CACNB2, CAMTA1, CARD11, CARF, CASP8, CATSPER4, CAV2, CBFA2T2, CBLN1, CBLN4, CBX1, CCDC138, CCDC14, CCDC39, CCDC43, CCDC62, CCDC68, CCDC80, CCDC88A, CCNI2, CD1D, CD8A, CDC73, CDH9, CDKL3, CEBPZOS, CEP63, CEP68, CFAP300, CHCHD3, CHFR, CHL1, CHP2, CHRNA9, CHST11, CHST12, CHST3, CLDN10, CLDN11, CLDN14, CLDN18, CLDND2, CLIC4, CLIP4, CNTN4, CNTN5, COA5, COL15A1, COMMD3-BMI1, COPS8, CORO1C, CPA2, CPEB3, CPNE7, CPQ, CPSF6, CREM, CRKL, CSPP1, CTLA4, CTNND1, CTR9, CUX2, CWC15, CXCL1, CXCL12, CXCL5, CXCL8, CYP11B2, CYP2C19, CYP2C8, CYP7A1, DAB1, DAOA, DCBLD2, DHX33, DIPK2A, DKK2, DLGAP1, DLGAP2, DLX2, DPH6, DUSP6, DYNC1I1, DYSF, DYTN, EBF1, EED, EFEMP1, EFHB, EFR3A, EGFR, EHBP1, EIF4E3, ELFN2, ELOVL2, EPAS1, EPYC, ERBIN, ERICH1, ERICH5, EXOC6, F2RL2, FAM169A, FAM204A, FANCL, FAT3, FBXO42, FGFR1OP2, FN1, FNIP2, FOXO1, FOXP1, FRK, FRMD4B, FRS3, FXYD1, FYB1, FYN, FZD6, GABRA2, GAK, GATB, GJA1, GJA5, GLYATL3, GNAO1, GNE, GNL1, GPBP1L1, GPC6, GPR18, GSTT4, GTF2F2, GULP1, HBP1, HCRTR2, HERC1, HHAT, HIVEP3, HK2, HNMT, HNRNPA0, HNRNPF, HRH1, HSD17B7, HSF2, IGF2BP2, IGF2R, IGFBP1, IL20RA, IL20RB, IMPACT, INPP5A, INSYN2B, INTS7, IPCEF1, ISG15, ITFG1, JAK2, JAZF1, KANSL1, KAT6B, KBTBD3, KCNH1, KCNMA1, KDM3A, KIF21A, KIF2A, KRAS, KRTAP3-2, KRTAP9-9, KTN1, LAMA4, LAMTOR5, LARP6, LDLRAD4, LHFPL6, LHX5, LMO4, LMO7, LNPK, LONP2, LOX, LRBA, LRP2, LRRC8D, LRRFIP1, LSM3, LYPLAL1, MACF1, MACIR, MAD2L1, MAGI1, MAML2, MAP1B, MAP3K13, MAPKAP1, MAPRE3, MARCHF5, MARK1, MB21D2, MBL2, MED23, MEIG1, MEIS1, MEOX1, MFHAS1, MGMT, MIB1, MIB2, MIGA1, MINAR1, MINPP1, MITF, MKI67, MNAT1, MOGAT1, MRPL46, MRTFB, MSRB3, MYO19, NAA15, NAALADL2, NAP1L1, NCKAP1, NDST3, NEDD1, NEIL3, NEK2, NFKBIL1, NHSL1, NOS2, NOX3, NR1I2, NRBF2, NUCKS1, NUDT21, NUDT3, NUP153, OAS1, OCA2, OLIG3, ONECUT3, OOSP2, OR2V2, OR4D10, OR4D2, OR5V1, OR5W2, OR6B2, OSGEPL1, OSR2, P2RY14, PADI1, PAM, PARD3B, PARP6, PARVA, PCDH9, PCDHA2, PCNX1, PDE1A, PDLIM4, PFKM, PHF13, PHF21A, PHLDB2, PLAG1, PLCH1, PLPP4, PM20D1, PMS1, PON2, POU2F1, POU3F2, POU4F2, PPM1D, PPM1H, PPP1R2B, PPP4R4, PREPL, PRICKLE1, PRKG1, PRL, PRLR, PRPF40A, PTCHD3, PTF1A, PTGIS, PTPRF, PTPRG, PTPRJ, RAB11FIP2, RAB2B, RAB7A, RAI14, RALGPS1, RANBP9, RAP1A, RARS1, RASA3, RASSF8, RBFOX1, RBM43, RELL1, RERE, RFESD, RFFL, RFPL4B, RFX5, RGS12, RHEB, RIMKLB, RIMS1, RNASET2, RNF187, RNF39, RPH3A, RPS6KA2, RPTOR, RSBN1, RSL24D1, RUNX1, RXFP3, S1PR3, SAAL1, SALL3, SAMD7, SATB1, SCARA5, SCN10A, SEMA5A, SETD3, SETD5, SFT2D1, SGCD, SGO2, SHISA2, SIK3, SLC15A4, SLC16A4, SLC25A42, SLC30A9, SLC35F1, SLC39A8, SLC44A3, SLC5A8, SLC8A1, SLFN11, SLFN12L, SLITRK1, SMAD6, SMAGP, SMG8, SNTG2, SORCS3, SORL1, SOX1, SPOPL, SRBD1, SRPK2, STAM, STIL, STT3B, STXBP5, SUGCT, SYNGAP1, SYT13, TACR1, TAF4B, TANC1, TAPBP, TAS2R14, TAS2R20, TBC1D15, TBCD, TBL1XR1, TCERG1L, TCTN3, TFPI2, THADA, TINAG, TLE1, TMEM212, TMEM220, TMEM243, TMEM64, TMPRSS11F, TNFRSF11B, TNFSF15, TOMM7, TPD52, TPK1, TRAPPC8, TRERF1, TRIM17, TRIM55, TRMT1L, TRPS1, TSBP1, TSN, TSPAN8, TTC39B, UACA, UBALD2, UBE2D2, UBE2E2, UBE3D, UBLCP1, UBR5, UCHL1, UCK2, UCMA, ULBP1, UNC5B, USP3, USP33, USP6NL, UVRAG, VCL, VGLL4, VRK2, WASF3, WDR11, WDR7, WNT6, WWC2, XPO4, YIPF4, YTHDC1, YWHAQ, ZBBX, ZBTB20, ZBTB4, ZC2HC1B, ZCRB1, ZFPM2, ZFYVE28, ZIC1, ZIC4, ZKSCAN8, ZMYM6, ZNF2, ZNF28, ZNF311, ZNF385D, ZNF45, ZNF507, ZNF516, ZNF518A, ZNF589, ZNF594, ZNF609, ZNF654, ZNF672, ZNF699, ZNF714, ZSWIM5, ZSWIM6

Column: Table_1.XLSX-Sheet7-Table_S1-7_Differentially_methylated_genes_in_SW48_cells_treated_with_5-FU_and_5-azadC_versus_untreated_control
Caption: hypermethylated and hypomethylated genes have an absolute recurrent/non-recurrent methylation difference of ≥20% (Supplementary Table **S1-1**)  Click here for additional data file
Genes (1147): AACS, AASS, ABAT, ABCE1, ABHD5, ABRACL, ACAA2, ACOXL, ACTBL2, ACTN1, ACTRT2, ADAD1, ADAM11, ADAM17, ADAM8, ADAMTS1, ADAMTS15, ADAMTS16, ADAMTS2, ADAMTS9, ADCY10, ADCYAP1, ADGRA1, ADGRD1, ADGRF1, ADGRV1, ADRA1A, AFF1, AGBL1, AGK, AGL, AGRN, AGTPBP1, AGTR1, AGXT, AHCTF1, AHCYL2, AHNAK2, AIMP1, AK9, AKAP7, AKIRIN2, AKT3, ALG10, AMPD3, ANK3, ANKFY1, ANKH, ANKRD30A, ANKRD34A, ANO4, ANP32E, ANXA1, ANXA4, AP3M2, APOB, AQR, ARAP1, ARB2A, ARGFX, ARHGAP12, ARHGAP21, ARHGAP23, ARHGAP25, ARHGAP32, ARHGDIG, ARID1B, ARID2, ARID5B, ARL9, ARMC1, ARMH3, ARMH4, ARPC4, ARPP21, ARSB, ARSG, ART3, ASAP1, ASB4, ASCC2, ASGR2, ASH1L, ASIC2, ASIP, ASTL, ATAD1, ATAD2B, ATAD5, ATF3, ATG16L1, ATG4C, ATIC, ATM, ATOSA, ATP11A, ATP2B2, ATP5MC3, ATP6V0A1, ATP6V1B1, ATXN1, ATXN7, ATXN7L3B, AUTS2, B3GNT3, BACH2, BAG2, BAG6, BAZ1B, BBX, BCAS2, BCL11A, BDNF, BEST1, BICC1, BIRC2, BLOC1S4, BMPER, BNIP3, BPHL, BSX, BTNL2, C11orf58, C14orf119, C17orf75, C18orf54, C1D, C1QTNF9, C1orf21, C2CD2, C3orf38, C4orf36, C6orf89, C7orf25, C9orf85, CA5A, CA8, CABCOCO1, CACNA1C, CACNG2, CACNG3, CADM2, CADM3, CALCR, CAMTA1, CAND1, CARD18, CARMIL1, CASP8, CASP9, CBFA2T3, CBLN1, CCDC102A, CCDC141, CCDC149, CCDC169, CCDC179, CCDC43, CCDC57, CCDC68, CCDC93, CCKAR, CCND1, CCNY, CCR7, CCRL2, CCSER1, CD1D, CD247, CD36, CD44, CD47, CD55, CDC42EP3, CDC5L, CDC73, CDCA7L, CDH11, CDH13, CDH2, CDH6, CDH8, CDHR5, CDK5R2, CDKAL1, CDKL4, CELF2, CELSR2, CEMIP, CENPN, CEP135, CEP15, CEP44, CEP68, CEP70, CERK, CFAP300, CFAP61, CHCHD3, CHODL, CHORDC1, CHRM2, CIP2A, CITED2, CITED4, CLCC1, CLIP4, CLPSL2, CLPTM1, CNPY1, CNTN4, CNTN6, CNTNAP5, COA5, COL15A1, COL6A1, COL6A3, COL9A1, COPS4, COPS8, COQ5, COX18, CPEB3, CPEB4, CPSF2, CR2, CRABP1, CRACR2A, CRACR2B, CREBBP, CRELD2, CRLS1, CRTAC1, CSGALNACT2, CSMD1, CSMD3, CSTF3, CTNNB1, CTNNBL1, CTNND2, CTTNBP2NL, CUL4A, CUX2, CXCL1, CXCR1, CXCR4, CYP2C19, CYP7B1, CYRIA, CYYR1, DAAM2, DAOA, DARS1, DAW1, DAXX, DAZL, DCAF13, DCAF7, DCBLD1, DCLK2, DCP2, DCPS, DCTN1, DDX10, DDX4, DDX6, DEFB121, DEGS1, DENND3, DEPDC5, DEPTOR, DGKI, DHFR2, DIAPH3, DIP2A, DIPK2A, DKKL1, DLG2, DLG5, DLGAP2, DLL1, DLX2, DMRT1, DNAH11, DNAH5, DNAJC14, DNAJC22, DOCK4, DPP10, DPPA2, DPYS, DRD2, DSCAM, DSEL, DTNA, DUSP14, DUSP19, DUSP4, DYNC1I1, E2F7, EBF2, ECT2L, EFCAB11, EFHB, EFR3A, EIF4E3, EIF4G1, EIPR1, ELAPOR1, EML1, ENOX1, ENTPD1, EOMES, EPDR1, EPHA4, EPHB1, EPRS1, ERBIN, ERICH1, ERRFI1, ESCO1, ESR1, ESRP1, ESRRG, ESYT3, ETNK1, ETV5, EXD3, EXO1, EXOC3L2, EXPH5, EXT1, EYA3, EZH2, F2RL2, FADS6, FAM117A, FAM135B, FAM163B, FAM184B, FAM53A, FAM78B, FAM8A1, FAT1, FAT2, FAT3, FBRSL1, FBXL12, FBXL7, FBXO16, FBXO25, FBXO38, FBXO8, FBXW11, FBXW7, FCAR, FCN2, FCRL3, FDX1, FEV, FGF12, FGF9, FGR, FHDC1, FHIT, FICD, FKBP5, FLT4, FLYWCH1, FMN2, FMNL3, FMOD, FNDC3B, FNDC8, FOXC2, FOXG1, FOXP1, FPR1, FRG1, FRMD4B, FTCDNL1, FTH1, FUCA1, FXR1, FXYD1, FXYD6, FZD6, G3BP2, GABBR1, GABRA1, GABRA6, GABRB3, GABRG3, GABRR2, GALK2, GALNT10, GALNT17, GAST, GATA2, GATA4, GCLM, GDAP2, GHR, GIMAP1, GJA3, GK5, GLS, GLUL, GMDS, GMFG, GMNN, GNAO1, GNE, GNL1, GPAT4, GPATCH1, GPATCH2L, GPR12, GPR20, GPR35, GPR45, GPR61, GPX5, GRAMD4, GREM2, GRIA4, GRIN2A, GRIN3B, GRINA, GRIP1, GRM3, GRM5, GSDMC, GSK3B, GTPBP4, GULP1, H2AC25, H2AJ, H6PD, HACD3, HAO1, HBD, HBP1, HDAC4, HDGFL1, HDLBP, HELT, HGSNAT, HIPK1, HIVEP2, HK2, HK3, HLA-DOA, HLA-DPA1, HLCS, HLX, HMCN1, HMGA2, HMGN1, HOPX, HOXB1, HOXB3, HOXC4, HP1BP3, HRK, HS3ST3A1, HS3ST4, HSF4, HSPA1B, HSPA8, HTR2A, IAH1, IBTK, ICE2, ID4, IFT140, IGF1, IGF2R, IL12A, IL17REL, IL18, IL20RA, ILF3, IMPA2, INO80D, INPP4A, INPP5A, INTS7, IPO11, IRAK4, IRF6, IRF8, IRS1, IRX2, ISL2, ITGA2, ITGA2B, ITGB1, ITGB7, ITPR3, JARID2, JAZF1, KANK3, KANSL1, KAT2B, KAT6B, KATNAL2, KCNA1, KCNA4, KCNH1, KCNH5, KCNQ3, KCNT1, KCNU1, KCTD12, KCTD2, KDM3A, KDM4B, KHDRBS2, KIDINS220, KIF2B, KIF5A, KIFC1, KLF11, KLF14, KLF16, KLF4, KLF6, KLHDC10, KLHL24, KMO, KMT5B, KRTAP11-1, KRTAP4-1, KRTAP5-11, KY, LARP4, LARS2, LBR, LBX1, LCA5, LCE2A, LDHA, LDLR, LELP1, LETM1, LHFPL7, LIAT1, LILRB1, LIME1, LINGO4, LIX1, LMCD1, LMNTD1, LMO3, LNPK, LPIN1, LPO, LRBA, LRP3, LRP6, LRRC30, LRRC32, LRRC55, LRRFIP1, LRRN1, LSAMP, LSP1, LTBP1, LVRN, LY6H, LY86, LYPD1, LYPLAL1, LYSMD3, MAB21L4, MACF1, MACIR, MAD2L1, MAF, MAP3K8, MARCO, MARK1, MAST1, MAST4, MATR3, MBL2, MBLAC2, MCF2L2, MDN1, MED13L, MED17, MED30, MEIS2, MGA, MGLL, MGMT, MIGA1, MITF, MKI67, MKNK2, MLN, MOCS1, MOGAT1, MPHOSPH8, MRC2, MRFAP1, MRNIP, MRPL35, MRPS18B, MRPS28, MSL2, MSX2, MTCL1, MTERF2, MTIF2, MTPN, MTUS1, MTX3, MUC5B, MYO19, MYO1E, MYT1L, N4BP2, N4BP2L2, NAALADL2, NAGS, NBAS, NBEA, NCALD, NCLN, NCOA3, NDN, NDRG1, NDUFS4, NECAB1, NEDD9, NEK2, NEURL1, NFASC, NFATC2, NFIA, NFXL1, NINJ2, NMNAT2, NMUR1, NMUR2, NOCT, NOL10, NOL4L, NOS1, NOS2, NOTCH4, NOTO, NOVA2, NPAS2, NPAS3, NPBWR1, NPFF, NPHP4, NPL, NR1H4, NR3C1, NR3C2, NRBF2, NRG3, NRXN3, NTM, NTN4, NTNG2, NUCKS1, NUDT15, NUDT21, NUP43, OGFRL1, OLFM4, ONECUT3, OPCML, OPN3, OPN5, OPRK1, OPRM1, OR10W1, OR2V2, OR4A5, OR4E2, OR51B4, OR52J3, OR52M1, OR5P3, OR6B2, OR8B8, OR8H1, OR9Q2, ORC2, ORC3, OSBP, OSBPL8, OSBPL9, OSGEPL1, OTOL1, OTUD7B, OTX2, PADI1, PAK1, PARD3, PARD3B, PARVA, PAX1, PBX2, PCBP2, PCBP3, PCCA, PCDH20, PCDHB10, PCDHB12, PCDHGA4, PCNX1, PCNX2, PCSK2, PDCD1LG2, PDE3B, PDE4B, PDGFRA, PDGFRL, PDIA5, PDSS2, PELI3, PFKM, PGBD2, PHACTR1, PHC1, PHF21A, PHGR1, PIGN, PIGS, PIGU, PIK3CA, PITX2, PIWIL3, PJA2, PKNOX2, PLAG1, PLCB4, PLEKHG1, PLET1, PLK4, PLPBP, PLXNB2, PM20D1, PNLIPRP1, PNRC1, POMP, POU2F1, PPFIA4, PPM1H, PPM1K, PPP3CA, PPP4R3B, PPP6R3, PRDM11, PRDM16, PRDM8, PRKG1, PRKN, PRMT6, PRMT7, PROS1, PROSER1, PRP4K, PRPF38B, PRPF40A, PRRC2A, PRRX2, PSMB1, PSMC1, PSMD1, PSMD13, PSMD7, PTGER4, PTPRC, PTPRF, PTPRK, PTPRN, PTPRN2, PTTG1IP, PXDC1, QDPR, QKI, QRICH1, R3HCC1L, RAB28, RAB2B, RAB6B, RABGAP1L, RAD54B, RAI14, RALBP1, RALGAPA1, RALGPS1, RAN, RANBP9, RASA3, RASAL2, RASGEF1B, RBCK1, RBFOX1, RBIS, RBM27, RBM33, RBPJL, RDX, REG3A, RERE, RFESD, RFPL2, RFX7, RGMA, RGS20, RGS7, RGS8, RGS9, RHEB, RIC1, RIMBP2, RIMKLB, RIMS1, RIMS2, RMDN2, RNASET2, RND3, RNF186, RNF187, RNF20, RNF39, RNF5, RNGTT, ROBO3, ROR1, RP1L1, RPL22, RPL22L1, RPL3, RPP38, RPRD1A, RPRD2, RPS6KA2, RSL24D1, RSPH14, RSPO2, RTN4RL2, RTP4, RUFY1, RUNX1, RYR1, S100A10, SACK1B, SALL3, SAMD12, SAMD14, SAMTOR, SARAF, SAXO1, SCGB2B2, SCN10A, SCN5A, SCTR, SDE2, SDK1, SEH1L, SELENOI, SEMA4C, SEMA5A, SEMA6A, SEMA6D, SEMA7A, SETD3, SETD9, SFRP1, SFTPC, SGCD, SGK1, SGO2, SH3BP4, SH3RF1, SH3RF3, SHLD1, SIGLEC12, SIGLEC15, SIRPD, SKAP2, SKOR1, SLC12A7, SLC13A2, SLC13A3, SLC16A12, SLC16A4, SLC1A6, SLC22A23, SLC25A30, SLC25A38, SLC26A7, SLC28A3, SLC30A7, SLC30A9, SLC34A2, SLC35F1, SLC35F3, SLC39A12, SLC39A8, SLC40A1, SLC44A3, SLC46A2, SLC5A8, SLC6A12, SLC6A19, SLC6A3, SLC6A5, SLC7A14, SLC8A1, SLC9A9, SLFN12, SLIT1, SLITRK1, SLMAP, SMAGP, SMARCA2, SMARCA4, SMOC1, SMOC2, SNCAIP, SNRPF, SNTG2, SNX1, SNX13, SNX27, SOCS2, SOCS5, SORCS1, SORCS2, SORL1, SOX1, SOX11, SOX14, SOX17, SOX9, SP5, SPA17, SPART, SPATA18, SPATA9, SPIDR, SPMIP2, SPOCD1, SPON1, SPPL3, SPRR1A, SPRR2F, SPRY1, SPTBN1, SQOR, SRRM1, SRSF12, SRSF8, SSH1, SSTR4, ST18, ST3GAL1, STAB2, STAC, STAM, STARD13, STATH, STAU2, STK32C, STMN4, STT3B, STX2, STXBP5, SUCNR1, SUGCT, SULT1B1, SUPT3H, SUPT6H, SV2B, SYNE1, SYT12, SYT13, SYT16, TACR1, TADA1, TAF4B, TAMM41, TAOK3, TAP1, TAS2R20, TASOR2, TBC1D1, TBC1D22A, TBCD, TBK1, TBX3, TBX4, TBX5, TCERG1L, TCHHL1, TCOF1, TEAD4, TENM2, TENM4, TENT5C, TET3, TEX15, TEX44, TFAP2A, TFPI2, THBD, THBS2, THSD7A, TIMD4, TINAG, TINAGL1, TJP1, TLE4, TM4SF4, TMCC1, TMEM131, TMEM132B, TMEM132E, TMEM182, TMEM200C, TMEM243, TMEM250, TMEM39B, TMEM52B, TMEM63A, TMPRSS11E, TMPRSS11F, TMPRSS12, TNFRSF11B, TNFSF11, TNK2, TNXB, TPBGL, TRDMT1, TRIM16, TRIM28, TRIML1, TRMT61B, TRPC7, TRUB1, TSBP1, TSLIG3A, TSPAN5, TSPAN8, TTC34, TTC39B, TTC8, TUBGCP3, U2AF1, UBALD2, UBE2E1, UBE2G1, UBE2V1, UBE2V2, UBE3D, UBTD2, UGGT2, ULBP1, UNC5B, UNC5C, UNC5D, USF1, USP19, USP45, USP6NL, USP7, UTP18, VCAM1, VCP, VGLL4, VIM, VPS45, VPS52, VSIG10, VSTM2A, VWA1, VWDE, WARS2, WASF2, WBP1L, WDCP, WDFY4, WDR11, WDR5B, WFDC6, WLS, WNK4, WNT5A, XIRP1, XKR6, XYLT1, YTHDC1, YTHDC2, ZBTB24, ZBTB4, ZC3H10, ZCCHC14, ZCRB1, ZDHHC16, ZFAND3, ZFAT, ZFHX4, ZFP90, ZFP91, ZFPM1, ZFPM2, ZIC1, ZIC4, ZKSCAN8, ZNF135, ZNF148, ZNF184, ZNF2, ZNF213, ZNF229, ZNF24, ZNF250, ZNF260, ZNF281, ZNF30, ZNF311, ZNF319, ZNF331, ZNF347, ZNF385A, ZNF43, ZNF469, ZNF470, ZNF652, ZNF714, ZNF773, ZNF784, ZNF835, ZPLD1, ZSCAN4, ZSCAN9
